Paper: PMC12673795 (part 4 of 7)
Source: Rummagene, which extracts columns of genes from supplementary tables. Genes are given as human symbols even where the study used another organism, and not in the table's order.

Column: 12967_2025_7353_MOESM1_ESM.xlsx-TABLE_S8-Unnamed_1
Genes (1807): CCDC12 ZKSCAN2 PDZK1IP1 MASTL TTBK2 ZNFX1 MGST2 TM9SF2 NFIB VCF1 ERCC3 AXIN2 GOLGA4 MTMR12 PSMG1 RHOC COL11A2 TRMO RDH11 PLCL2 USP8 MSANTD4 ARHGEF35 CAPN13 PLD6 MAP4 BTBD19 ZBTB48 XRN2 LTO1 FAM193B PARS2 RPH3A C1QTNF6 GCM1 PIGZ PDSS1 ATP5MJ ZNF320 DARS1 DHRS4 IFNGR2 BRD2 ODF2L TMEM259 ZNF775 STON1 GSDMA TGS1 FAM114A2 SCGB3A1 DPYD PDCD5 CREM SSX2IP ATP6V1A CKS2 SP1 MAP1LC3B CERKL TREML4 LMF1 FARP2 MAP2K1 MYOM1 DDX39B G6PC3 MAPK3 DHRS9 BATF3 APBB3 ORMDL3 ENTPD5 CLEC18C PHKG1 RAMP3 ADIPOR1 PHAF1 OXLD1 SIRT1 FSTL4 MON1B SHMT1 PIANP BRK1 FCGR3B ING1 YJU2 MFN2 CDKN2D TMUB2 MAU2 NDUFA8 SERPINB9 CHI3L2 DTX1 PLAGL2 GPX7 SAMD3 PRSS36 CORO6 ALPL PANK2 DIPK1A B3GAT3 FNDC3A NSUN6 TMEM42 ZNF197 PPP6R1 ARFGEF2 SLC22A3 TMEM8B ZNF608 CCDC50 GSDMB PGM1 IFT88 GAS2 MATCAP2 LGALS9 SERINC1 FNBP4 CENPW ST8SIA4 NCLN VEZF1 TRIM36 LIN9 SNRPB ACTR10 KLHL7 CKAP2 SLC23A3 CNTNAP2 CFDP1 ACYP2 MAT2B PGAM5 NAA35 LY9 PLEK SPOCK2 LETMD1 RBBP8 IKBIP WDR47 SEPTIN9 SLITRK5 ANKRD36B DBI GYPC CCND2 SNX27 TNIP2 THOC6 SPRED1 STMN3 PYHIN1 DAGLB DCAF4 SIGLEC14 CYP2E1 POLDIP2 LRRC37B SLC37A3 ZSCAN18 BHLHE40 POLR1D VARS2 RAB6A SPEN HMGN1 TMEM88 TG LIG1 ZC3H18 SRPK1 CD209 MED16 LRRC28 EPRS1 CD226 UBE2L6 COG1 ABL2 ANGEL1 PLLP SELPLG IPMK PARD6G UBP1 YTHDF2 MRPL19 PTPN22 BID FAM171A1 DHTKD1 CTSF RYR1 DOK7 NUP210 ZNF665 WDFY2 PLA2G4C SREBF1 ATP5MC1 CAPZA2 OTUD6B LY6G5C RCBTB1 FAM220A TMEM141 CYB5B NAGPA SLC66A2 POLG LILRB4 ANXA11 EPG5 TUBB CAMTA1 LSM14B ADAM17 ALS2 CLMB EDN1 MCC PPIL3 TIMM44 AAGAB KLKB1 TYK2 BCKDK SF3B1 ANKRD6 MVK RCSD1 SNX5 IDUA OAF HEXD NOS3 KDM1B RNASEH2B TRIM73 EEF1AKMT1 IRF1 FES MSTO1 LYRM4 HM13 ENTR1 KLHL5 AGO2 ACSS2 C10orf105 BRCA1 PTK2 POPDC2 GADD45B N4BP2L1 MYBBP1A HS6ST1 AP1S1 CASP3 AGAP1 CARNS1 GPNMB KDM5A C4orf33 ANO9 CAAP1 RIT1 ZBTB7C TOMM40L KY APOL1 DNAJB13 RBMS2 PFKL ARMH2 TRIM7 SHISA5 RPF2 PRDM11 FAM241A FLOT1 TM7SF2 SBF2 PHLPP1 PISD MICU1 TMEM204 QPCT CLEC18A ERAL1 MED23 TNIP3 BLOC1S6 TRABD RFFL WAC COQ7 ZMYND8 TMEM14C XRRA1 ZNF638 DCTN6 PAPLN JAZF1 GEN1 ARL3 RNF13 EEIG2 MRE11 RNF130 OCIAD2 EIF5A NUP160 MED20 SART3 CSTB LRATD2 CYP2D6 APMAP BICRA CHRNB2 EAF2 BRWD1 LPAR2 RPS6KB2 TIMMDC1 HECTD3 OGFOD3 POGK SPATA2L SLC47A1 GRB10 CHCHD7 FAM120B OTULIN DPY19L3 MTFMT MRPS26 NUDT1 C5orf58 AP3D1 PLVAP ASF1A MTMR3 ZFR2 RUNDC3A FARS2 MYL12A ARF4 RRM1 CTLA4 CUL9 CTBP1 ZNF597 PADI2 CYP4V2 EIF3K SUCLG2 ALG10 PHACTR4 OTOF SPIB RFPL2 LRRC14 ZNF586 BSG GPR65 PTER HNRNPLL MAPK8IP1 ELL CCT5 SUCLG1 PML RREB1 SOCS2 HLA-DRB1 UQCC2 LRRFIP1 TNFRSF10A ZNF25 PBX4 RUFY1 PCOLCE PTGFRN TUBB6 KREMEN1 SS18L1 AP3B2 DNAJB9 WDR11 PCYOX1 NUP133 KCNE3 PARK7 POMT2 EDEM2 MCL1 SPAG9 ABHD6 GMCL1 PLEKHO2 PRKAB1 SLC13A5 KCNE1 B3GLCT EXOSC6 ZNF470 HELZ STOM CSAD C1QTNF4 SPEF2 WRAP73 RHOU SLC49A3 NFRKB STOX1 TSKS SENP1 RNF168 SPC24 FBXL5 ITGAM XXYLT1 TRAF3 SASH1 GRAP ROCK2 PAXBP1 MT1F RPL28 CD93 H2BC5 SIRPB2 HIP1 INSIG2 KLRC1 ISG20L2 AHNAK DPY19L4 TAPBP GALNT10 TRAPPC14 VDR CCDC154 OAS3 NUP42 HMG20A DNAI2 PPP2CB MIPEP HADH RNF24 BYSL ZNF165 SPPL2A SPACDR ESPN EIF2B5 PSMB1 ZFYVE27 PM20D2 BIN2 LDAF1 WIPI2 SWAP70 RPAP1 SLC35F5 KHK PLCB2 MRPL10 DDX10 UCP3 ANKRD42 NCR3LG1 GPHN NQO2 STIMATE ETV7 YIPF5 HACE1 EIF2S2 CD9 NPM3 PAFAH1B1 GALNT6 TNFRSF18 GLB1L KCNK6 C14orf132 NUP107 STX4 NRIP1 C9orf152 IL6 ZFP62 NCOR1 VCAM1 TBC1D4 TPSAB1 SUOX ADAM22 ZNF34 CLDN7 EHMT1 SUSD2 SESTD1 CIB2 GBP4 IFT52 NABP1 PPP1R14A BTN3A1 IKBKB PRR14 PRSS23 CYB5R3 NAT10 STYXL1 ZNF721 KYNU EEF1AKMT3 BCL2L13 RGS6 PALD1 ELAPOR2 MCM9 TIMM10 COLGALT1 POLM LACTB2 RMC1 GALNT14 WASHC1 SRGN MPO PRSS16 ZNF184 EIF2B4 SGIP1 KSR1 CLN6 UBE2J1 DOK4 SLC35E3 TPGS2 FRS2 AKAP10 GAA TTC12 TEX29 POGLUT1 RDX BBS2 SLC15A2 PACS1 ZNF785 ACSBG1 MEX3C COMTD1 ACSL5 MGME1 ABHD12 LAPTM5 ERLEC1 DERL3 C16orf95 MVD ZMIZ1 NAALADL1 SRRD ITPR3 STAP2 GFM2 UQCR10 CHST15 PTK6 HAL TMEM101 C20orf96 PRKD1 SPP1 EZH2 MRPS33 B3GNT8 OVGP1 CYB5R2 SGK1 COL18A1 GID4 USF1 RFX7 DENR SUMF1 PLB1 HLA-DQA2 DACT3 THADA SLC35F3 BDH2 ZMIZ2 WASHC2A SUPT3H MARCHF3 ZNF585A TSHZ3 CNOT6 FBXO25 GLB1 TATDN2 C12orf75 MTF2 ELOVL4 SNX18 RHOBTB1 PLAAT2 ZNF845 GSPT1 MYL9 GIGYF1 PPP4R4 TCF19 H2BC15 TRPC3 METTL26 FHIP1B WBP2 RILPL2 LLGL1 RHOQ FAM167A RSPH3 MTARC2 MYL12B LRMDA NDUFV3 INPP5B SLAMF8 WARS2 CD8A JMY RASA4 SLC30A7 ATP13A2 TSPAN16 ESYT2 IER3 KIAA0586 TRDMT1 DUS2 ARLN HERC4 TINCR TCAIM BZW2 C17orf75 NFE2L1 KRT2 RIDA PGM5 ZNF875 ARVCF POLR2M TOB2 PXDN KRT72 METTL25 KMO TRIM66 UBL3 DNAJA3 TC2N KEAP1 PRKCA ARHGAP12 FLYWCH2 ATP2A2 MSRA JHY PRDX1 FBXO28 C4B GAPT MIEN1 NKD1 ITPR1 PRDX3 PILRA MPZL3 DAB1 CLEC10A LAT2 PDCL3 DDAH2 CAPN12 TIMM29 PLEKHA2 RNF169 NPIPA2 ADGRA3 HMGXB3 SPATA7 ZNF28 RRP36 LYNX1 UBQLN4 RCAN1 PPWD1 RIN1 CD302 WHAMM CD46 DEGS1 SEPTIN2 MT1X AKAP11 HNMT DYNC1LI1 MUS81 VASP CHST13 ZSCAN21 TRAM1 ZNF143 EML4 TMED5 ALG3 ZNF559 CIPC KHDRBS2 MAPK8 MYBPC3 PCK2 DARS2 ABCC2 NARS2 FBXO41 DEAF1 METTL2B PHTF1 PLAU GLT8D1 VAT1 BEGAIN ZNF496 POMGNT1 STAM SEH1L FPR2 NAXD TAF1B RPRM SKIC8 PIK3CG PFAS SLC16A6 NOTCH2 SAMD8 EDARADD HPS6 CCDC167 PSMG4 NDST2 MRPL49 ZC3H15 BAIAP3 TREML2 ALKBH4 POLR3K EEPD1 MCCC1 ZNF253 NCAPG2 CXCL5 PDE12 HMGCR C15orf61 CCDC137 NXF1 KAT8 PIAS2 ACAP1 MVB12B PNMA8B VPS9D1 NAPA PPM1L SUMO2 TAX1BP3 GRM2 ZC3H3 NPL TNFRSF13C USP24 PDS5B ZDHHC2 MCMBP BROX RNF43 ARL2 CPLANE2 ABCG2 DRD4 ZNF528 FXYD2 INVS GIMAP2 ILRUN DPY19L2 MAPK14 SQSTM1 ALDH3A2 IL27RA GRAMD2B TJP2 UBE2L3 HPS5 CUL7 STAT5A UTP4 YIF1A LRRC75A NOS1AP SESN1 NPC1 CDH1 BCAS1 MAF1 LRRFIP2 ADAMTS6 TRIM33 AIFM2 PIGT OLIG1 ZSCAN29 HLA-C GUSB TAF13 RWDD3 ASAH1 PCED1A MTHFR SF3B2 PIK3IP1 TRIM22 PXK TXN2 MST1 NSFL1C RUSC2 LSM4 FSD1 CYP2S1 PAN3 SPRYD4 CCP110 OSBPL1A NMT2 ZNF415 SPSB1 LRR1 CSDC2 BCKDHA HAGH SIGLEC11 CTIF CLNS1A ELF1 CPSF1 BFSP1 ACCS ZNF124 ANAPC5 FBXL13 MPRIP SCRIB ATP6V1G1 BCAR1 DENND2D FZD2 GPR137B TTLL1 CHCHD2 CASP8 TERF2 BIRC7 SMPDL3A UBTF OTUD3 ABCC3 CD160 UBE2O RAB3IL1 NUTM2A THAP12 TXNRD2 ADCY7 AMPD3 MRPL24 C19orf53 PICK1 NDFIP1 C6orf120 TRIB2 DHDH SEMA4B CD59 ATP5MF NT5C2 CLEC16A COX17 DOCK9 EIF4B AGMO ZNF571 CHD1L CDH2 NELL2 CCNYL1 SLC10A7 KRTCAP2 CCDC74A SNAPC4 STAM2 PLXNA4 CYP21A2 ZNF585B GPR153 MRPL21 TRAPPC6B ZNF154 HDHD2 SIPA1 LNX2 KRIT1 TRUB1 ERV3-1 PDXK HOXA3 AGAP6 RPL9 IFT56 ACOT7 ORAI2 MAP3K21 PSEN2 TRAPPC11 HSD17B12 CCDC171 ATF3 ZGRF1 CLDN20 C1orf122 WWOX CFAP44 SKA2 GSAP ABRACL TTC9 POLR1A PLEKHG5 NSL1 AUP1 DHX58 HLA-A FDPS MRPS6 EHMT2 CBX4 ANKDD1B TP53I3 TEK EXTL2 FPR3 MBD2 CCDC88B CC2D1B MXD3 ASXL2 CTSC MYBPH SGSM1 TSPYL4 MFHAS1 CHSY1 USP35 TNKS2 GLRX2 GSK3B GINS2 HBM AP1M2 PAIP2B GSDMD PEX39 CSK SCNN1D NECTIN2 IFFO2 TSPAN33 SMIM14 WDSUB1 GPR18 BTN3A2 SNRNP27 MAPK9 KLHDC4 PIGN ZNF224 PRRC2A ARHGAP27 MFSD1 NINL CEMIP2 ARAP2 MERTK AKR1B1 SCGB1C1 SIDT1 TMEM229B AP3M2 OXA1L SLC35E2B LSMEM1 PIGH CDK5RAP3 NIP7 TRMT61B ACADM SPPL3 CRYBG1 TESK1 ETS2 ASB8 SKAP1 RDH5 IFT27 COXFA4 POMZP3 TRAF2 SPIRE2 CERS2 SHPK PIK3R3 GNPDA1 ZNF543 NRM STK33 UBASH3A FLACC1 ZNF232 COPS3 LUC7L TMEM45B KIAA2013 RALGDS ABT1 INTS15 S1PR4 KLHL9 KIAA0930 SMOX ZNF484 CPSF3 ZKSCAN1 LIPT1 PGM2L1 CLCN6 SUPV3L1 MARS2 PRXL2A TRAF3IP2 ZNF500 TMEM144 CRLS1 FHIT ARL11 RTCA TRPC4AP TMEM167B YWHAG IL15RA TXNL1 CARHSP1 TEF ACTR5 PIM3 ITGB7 CDC50A TNS2 ZSWIM7 ASCC3 LSM7 PCCB TMEM9 POLR1B PNO1 EPM2A DHRS4L2 SETDB1 CCDC77 CDAN1 AS3MT PEDS1 PHF5A IGHMBP2 WNK1 ANKDD1A SIGMAR1 HNF1A KCNJ12 CLPTM1 LGALS2 EFNA1 CTNNA1 JKAMP NXPE3 FOXK1 C5 ZNF639 CITED4 TCL1B LRRC25 KLHDC3 APBA2 CALCRL PWP1 FLVCR1 LSP1 ANGEL2 MEFV AQP10 NBPF4 KBTBD8 ECRG4 MACF1 ATF6B SNAI3 FAM89A BEST4 RAVER2 ECH1 MFAP3 DBN1 INKA2 ATP5MC3 CNRIP1 ATP13A1 TXNDC12 RPS26 RABGGTA TMEM86B DNAAF9 RNF5 KLHL30 DDX49 CBX1 CARF STARD3NL CENPV UPF3A CRY1 PLA2G4A SKIC2 TNS3 SSH2 LAMC1 AURKB LMNA SBF1 NDRG1 PSMA2 NIF3L1 SCRN2 SIGLEC16 TDRD12 MADD ENO1 FLCN PHKB RTP4 FHOD3 PPIA HYCC2 FCRL5 DEF6 PPIE CA2 CD33 THNSL2 POU5F1B B3GALT6 TPRKB FBXO10 CEP70 MT1E INPP5K TSEN54 RFPL4A BLOC1S3 HLA-DQB1 EXOC4 CD84 ENTPD4 MAP3K20 LDB1 ST6GAL1 DLG1 ANKMY2 RAB3D ARHGAP25 TOX2 RHOD KDM6B GATM PPDPF PNP MSH4 PSTPIP1 KIAA0040 ETF1 INSL3 SDF4 FZD1 PDZD8 DSTYK RASA3 KLHL42 HSBP1L1 GPR20 POC1B AASS LST1 PAFAH2 KCTD11 ADAR SLC40A1 SMCHD1 MN1 GLI3 XPC ATP5F1A INPP5E UCP2 SLC22A4 DPEP3 TLR5 CTSK CDC42BPA ZFP28 NFKBIL1 DCLRE1A TTYH2 TMED6 DIS3L2 TRIM10 CROT LCLAT1 KRT73 CMTR2 UBE2Q2 DMKN EFCAB5 PACRGL EHHADH ADAMTSL4 GAN ALG11 TELO2 ANTKMT TP53INP1 OTX1 TBC1D31 ERICH1 ABHD15 FAAP20 NRIP3 LCA5L TNFSF13 INTS4 LONP1 SERGEF SPI1 OBSCN GLIPR1L2 EXD2 ZNF530 PPP2R2B RPL12 WDR24 TRIOBP RAD21 NTSR1 PNPO MGAT4B EBLN2 GCH1 ARHGAP33 ELAC2 HMGN4 HLA-DOA PDZD7 UBALD2 BRD9 GRN ELAC1 TMED9 LGALS9C TENT2 GIT1 RBM45 LBX2 GPX4 TMEM87A FOXQ1 FBXO33 ZNF84 ARID5A ZNF26 STRADA PPP1R16A NUDT9 KLHL27 TBK1 TMEM62 MRI1 TJP3 DMAC1 ATP7B MSH3 HROB ZNF391 PPIP5K2 ZNF844 PILRB ZNF609 HAS1 PLXNA2 EIF3CL TSPAN14 PHOSPHO2 KIFAP3 IDH3B AFMID NINJ1 TENT4A MICA DKK3 DEXI BCL6 ADD3 HYCC1 RPS12 STK11 HINT1 AP4M1 TAMM41 PSMB8 C8orf33 CNKSR3 FCF1 MARCHF5 PCBD1 PDLIM2 TCFL5 HEATR3 IL1R2 ZC3H8 AKAP12 ANKRD26 PGBD4 CATSPERG ZC2HC1A RAB18 SLC22A5 MTRR PDGFB ASB2 PLIN3 CAMKK1 HOXA5 ECPAS ELOF1 ZNF713 SPINK8 TFB2M GRK5 SNU13 METRN PLOD1 TRIM64B CCSAP PCDH8 H1-7 MRPS35 STK32C STMN1 WHRN C6orf136 SLC22A15 SPTLC1 ZNF486 TRIM8 PDF CCNE1 NR2F6 LSM10 PABPC4 OGFR KRT74 VCP UGDH SPRY2 IL1RN PPP1CB EMC9 ARHGAP1 ROBO1 PTGDR PPP3CA GIMAP7 MCM4 CR2 REELD1 RNF19B DZIP3 ADHFE1 BRD7 ANKLE2 PARP15 TENT4B PLA2G6 SPON2 CTNNBIP1 RASD1 CDH13 GMPR2 MPZL2 PNMA8A PMM1 LMTK1 TRABD2A CLN3 IRAK1BP1 CACNA1I CDKL1 EXT2 PROC IFIT1B GPANK1 ZSCAN26 DCAF12 CBX6 NIPSNAP1 ZNF548 CASC3 TIGD3 FKRP ZNF132 PIGL TMEM250 DTX4 RGPD8 CARD8 GPR141 DHRS13 SAE1 CDK12 TBC1D2B DNPH1 VWF KLF9 ZNF596 GTF3A ESR2 NT5DC4 SNRPD2 LMNB1 MDM2 FAM120A HSD17B4 POFUT4 AFG2B NACAD CSTF3 FMNL3 SH3BP5L PBXIP1 UTP14C NTN5 AKIP1 P2RX6 SFTPD TMEM128 TAF6 XPO4 EFCAB8 KLHL20 GFAP CKM KCNJ15 ZFYVE26 MCM6 GFM1 RNF185 NIPAL4 AGER ASTE1 RAB2A RPA3 LY96 VSIG2 POU5F1 SCFD2 VOPP1 NLN TNFSF10 THBS3 R3HCC1L ICAM3 ARRDC1 MLLT1 ENTPD1 COX11 EXOSC1 SLC12A4 DNAJC27 C2 FAM177B NFXL1 GCFC2 ACBD5 SP140L ZSWIM5 NELFE DENND3 PRKD2 ZNHIT6 CCR2 XRCC1 FHL2 GABARAPL1 PTK7 SOX8 F2R SF3B3 TXN UQCRC1 FUT8 EIF4G3 NOC4L PIF1 YME1L1 MOB3C CDC25A LGSN ZRANB3 PGAM1 KCNAB2 INTS8 FCRLA GZMB DNAJA4 TANC2 NME6 N4BP2 RLN1 RHBDD3 LSM2 EPHB4 GABBR1 MPP7 CDCA7L TMEM81 CEP192 RASIP1 INO80B PSMD3 DERL1 POMC NECAP2 NFKBIE ALG1L2 PID1 ADORA2B LGALS1 UVSSA GLIPR2 ZNF217 CNPPD1 NSUN7 ATF6 CCAR2 PFKM PNRC1 HSPH1 PLCG2 PNPT1 PKP4 COQ8B MOGS FBXO27 CISD1 SLC2A8 NRP1 TRIM14 RAP1GDS1 CROCC ADGRF3 MTFR1 SH3PXD2B TLR2 RRP1 GMIP UMPS ZNF584 SRSF12 TAPT1 DCXR RASGRP4 MED19 TMEM127 CSNK2B TSEN2 CPT1A SIGIRR MLH1 UGCG LAMP3 MSLN UBE2E3 ZNF836 TSEN34 RPS18 C2orf92 RFTN1 SELENOT PIGM C4A MAP3K7 ECHS1 PFKFB3 DBNDD1 RAPGEF2 BACH2 CYLD ZNF91 TOB1 PLEK2 GAL3ST4 NPTXR PRKCE COX20 B4GALNT4 MEI1 MTMR10 MARCHF6 ME3 SHD CPNE8 SPECC1 PRADC1 PDE5A NAA80 FAM174A CTSG ADTRP ERBB3 HOXA1 POLR2E CAPN3 FRAT2 RAB27B REX1BD COPZ2 ANAPC13 SAR1A FRY EP300 C19orf12 GRIK1 ZNF525 TMCC2 ZNF605 MSL2 PLGRKT ITGB1 PCNX4 WNT7A BLOC1S2 ADAM15 DDO DIPK2A ANK3 PPA1 NDUFS2 MYT1L PPP2R3C PDCD2 STX11 PNMA1 PEAK3 TSFM GM2A POLR3H PLA2G4B MSL1 AP2M1 PAK1 NDUFA2 BTN2A1 WDFY4 CORO2B HSF2 NPIPB5 TFR2 LCN8 FOXO1 HSD17B7 UBXN11 C9orf85 ZNF502 SURF6 SPDYE2 MRPL53 CAV1 DYNLT5 OLIG2 PRKRIP1 RPL36AL SKAP2 PLAC9 CYB5R1 GNG8 CCM2 RETSAT ROGDI PEAK1 ZDHHC6 DDX31 RPTOR KAT2B SC5D SECISBP2L TRADD CYP4F2 RGS12 METTL25B CLYBL ZNF626 ITGAX STX16 ZNF641 MTNAP1 FCER2 PHF20L1 PYGB KRABD3 PKIA RPS6KA4 WFS1 HRAS TTPAL GPD2 UBQLNL CCDC17 PLPP7 AVIL SLC4A8 GALT GET4 MZT2A CRACR2B NAGK DMXL2 YIF1B CDKAL1 GOLGA8R MLYCD CORO1B FBXO40 DMPK PABPC1L PTDSS2 WNK2 ZBTB22 BABAM1 LYPD2 GPAT4 CDH23 DPYSL2 HPCAL4 SEC23B STIM1 RNF112 KIF20B FASTKD1 FOLR3 CDK5R1

Column: 12967_2025_7353_MOESM1_ESM.xlsx-TABLE_S8-Unnamed_13
Genes (1812): TTBK2 TRIM66 GABARAPL1 B4GALNT4 AGER SNRPD2 TXNL1 ALS2 NDFIP1 FHOD3 OTUD3 ZNF486 GPANK1 AGAP1 STOX1 PCOLCE KRT74 TSFM HPS6 LST1 LLGL1 GAA MARCHF6 TP53I3 PFAS SLC4A8 ATP6V1G1 TRADD DCXR NUTM2A CCAR2 CROCC TAMM41 LRRFIP2 PIM3 NECAP2 DTX1 PIF1 ADTRP PTK2 NFKBIE SPIB HERC4 DARS2 TRIM64B DRD4 NUDT9 GPX4 C6orf120 HECTD3 PCK2 RAB3D ASF1A LDB1 DDX39B EXOSC1 LAPTM5 PPP4R4 IFIT1B LMF1 RNF5 NDUFA2 SPRED1 HMGN1 CTSG ROBO1 MAP2K1 TRIM10 ARHGAP25 ESR2 TAPBP CARNS1 PLAGL2 IFT52 GFAP RPS12 NARS2 HMGXB3 PTPN22 BCKDK MYT1L PBXIP1 FAM114A2 ETV7 GMCL1 STX16 LCN8 NME6 KLHL42 PPIL3 CTBP1 LETMD1 ELOVL4 PLCB2 ANTKMT GLIPR2 CERS2 PPP2R2B OSBPL1A CRYBG1 ZNF232 SUMF1 WNK1 SREBF1 TMEM144 GSDMA GSPT1 FMNL3 FRY PCNX4 NAGK MED19 NUP42 ERBB3 HPCAL4 COXFA4 ADAMTS6 FAM193B PLCG2 MSH3 DMXL2 TRAPPC6B GALNT10 ORMDL3 METRN GOLGA4 SPI1 MAF1 GRAMD2B NELFE SMCHD1 ASCC3 TINCR EIF3K PLEK2 FBXO25 SLC35E3 MTRR SPAG9 PHKB SLC15A2 ZNF391 EEIG2 KLHDC4 COG1 PSTPIP1 ELAPOR2 SLC22A4 TMEM42 CLEC18A HMG20A TESK1 RAB27B RFPL2 BIRC7 PHTF1 PSMG1 DHRS13 NCR3LG1 LAMP3 ZNF609 NECTIN2 IFFO2 VARS2 CAPN13 ZNF775 CLYBL RPH3A MN1 TFB2M SLC40A1 FBXO33 SCGB1C1 HLA-DQA1 ZNF785 GPHN CD9 CEP192 SAMD8 ATF6B ACTR5 ARHGAP12 AP4M1 ACYP2 ALG3 PICK1 ZNF253 C5orf58 PNO1 TAF6 CCDC154 MARS2 MON1B NINL MRPL21 EPM2A NFE2L1 LSM7 EFNA1 TP53INP1 CLN6 CHST13 NABP1 TTC12 MBD2 DNAJA4 TMEM86B KMO FBXO28 TSHZ3 MRPL19 DDX49 TMEM141 GLIPR1L2 ZFP28 ALG11 UBE2J1 RPAP1 NDUFA8 DHRS4 ZNF585A MRPL24 CITED4 GNG8 CYP4F2 TIMMDC1 SDF4 RFFL INTS15 RSPH3 IGHMBP2 RPTOR ZBTB22 ST6GAL1 MPZL2 MSANTD4 TTYH2 WHAMM SUSD2 KLHL5 INSL3 HAGH TMEM87A TRPC3 TRIOBP CDC50A UBE2O BSG CTNNBIP1 INTS4 VEZF1 DUS2 TMCC2 GSDMD EEF1AKMT3 SLC47A1 MTF2 CYP4V2 PLA2G4A KIAA2013 BRD2 CHSY1 STARD3NL WWOX MYBPH TMED6 PLA2G4C GOLGA8R AAGAB ZNF543 SQSTM1 GLI3 REELD1 NRM COX20 DNAJB9 CDH23 PEDS1 CCDC12 HADH CC2D1B PDF FPR3 SRGN LMNA SEC23B TUBB TBC1D2B SPECC1 DBNDD1 B3GALT6 EHHADH ANGEL1 ARHGEF35 AFMID TJP2 ZGRF1 TMEM62 ENTPD4 NOTCH2 TEF ZNF608 MYL12B LYRM4 GEN1 TRAF3 HROB QPCT OAS3 GLRX2 SGIP1 LSM14B FES MTHFR MCCC1 PRSS16 NIP7 ARID5A NBPF4 FBXL5 IER3 ZC3H15 TRIM22 PGM2L1 SUOX WNK2 AP2M1 CYB5B DNAAF9 PIGZ HSD17B4 LRRC25 SUMO2 NUP160 PNP ACTR10 MGAT4B FCRL5 ITPR1 XRN2 C14orf132 ENO1 WNT7A INPP5B FLCN MAPK14 ECRG4 LSP1 USP35 TJP3 DARS1 FCRLA CHST15 HSD17B7 SLC10A7 CRACR2B TC2N PLEK CYP21A2 APBA2 SMPDL3A NCLN TRIM33 WHRN ANKRD42 TLR5 COX11 LGSN DNPH1 SLC22A3 UBTF BRK1 RHOU ETS2 PDSS1 MSRA PML DMAC1 TNKS2 WARS2 CD59 NAA80 PGAM5 HOXA5 CD302 ARAP2 SLC2A8 TGS1 THBS3 GZMB TFR2 CCNYL1 SETDB1 RNF168 MT1F BCL2L13 PLB1 ZFP62 YIF1A RNF19B ZDHHC2 KCNJ12 OLIG1 NRP1 GRK5 CAPZA2 WIPI2 AP3D1 ANAPC5 LMTK1 TRIM7 ABT1 ING1 TMEM128 GCFC2 ECPAS PNMA1 FBXL13 NDUFV3 F2R UBQLN4 ADIPOR1 TM7SF2 CDK12 SPPL3 UTP14C SLC22A15 MED23 UBE2L3 PILRA METTL2B LRRC75A SEPTIN9 LY6G5C RPL12 BTN3A2 GRIK1 SIGLEC14 PSMB1 CDAN1 GET4 FCGR3B DNAJB13 KCTD11 TSEN54 HOXA3 PAIP2B RYR1 KDM5A PDCL3 TMEM259 ALG10 PIGN HM13 RHBDD3 NAT10 ADGRA3 C5 TNIP3 ELF1 ZNF638 FAM167A SKAP2 GAS2 SC5D ZNF530 SESN1 DEF6 MCM6 MEI1 CDKN2D RAB2A ZSWIM7 ATP5MC3 RAMP3 RNF112 RIDA SNU13 ZNF502 FOXO1 CLEC10A TXNDC12 UBALD2 WAC RHOD KAT2B CCDC77 ANO9 DPY19L3 HELZ APMAP MPRIP DIS3L2 BLOC1S6 R3HCC1L PLXNA4 TREML2 AQP10 TPGS2 LRRC37B GPR18 STIMATE CCDC137 SERPINB9 XPC TRIM73 ZNF875 STX4 TCFL5 KCNAB2 GMIP TCL1B BACH2 POLM ZNF605 GPX7 CYP2S1 NMT2 RASA3 CLPTM1 SPACDR TYK2 TRIM36 PXK GSAP C9orf85 PIK3IP1 BEGAIN UGDH CTSK DENND3 CEP70 MRI1 BID KIF20B COPZ2 ANKDD1B BROX MICU1 NAA35 LSM10 FAM120B NPIPA2 HACE1 UCP2 RILPL2 ADAM17 PYHIN1 EEF1AKMT1 SPATA2L GFM2 FUT8 PHOSPHO2 FNDC3A LMNB1 POMZP3 RIT1 GRM2 COL11A2 HPS5 HNRNPLL HAL MVD ZC3H18 ATP5MF ABCC3 NSUN6 MTMR3 MT1E DENND2D UQCC2 FZD1 TSPAN33 TAF13 OTX1 CDK5RAP3 PANK2 PXDN TNFRSF18 CSAD ANXA11 FXYD2 HLA-DOA ETF1 PADI2 TRMT61B PBX4 CEMIP2 TRAPPC11 CARHSP1 NAPA WDFY4 C19orf53 FAM177B NFXL1 KLHL7 TMEM14C EDN1 CALCRL RAB18 CIB2 GPR153 PSMD3 CLEC18C SPP1 CFDP1 PGM5 DCTN6 SLC12A4 SERGEF KCNJ15 ERV3-1 ADD3 BTN2A1 NRIP3 ITGB1 CHCHD2 SPEF2 PRKD1 TM9SF2 NT5C2 PYGB WASHC2A ZNF836 CDH13 ADHFE1 UBE2E3 CLN3 ADGRF3 TATDN2 OAF DOK7 BTN3A1 CSDC2 HS6ST1 P2RX6 C6orf136 C2 ADCY7 ZMYND8 CSTB NELL2 ATP5F1A JMY KLHL9 NRIP1 MICA SWAP70 ARRDC1 CARF ARF4 GIGYF1 SNRPB TMEM88 RPS26 KLHL20 PAXBP1 SPIRE2 NIPAL4 MPZL3 PAFAH2 AP1S1 ABCG2 LNX2 ADORA2B ZSCAN21 HRAS PDCD2 TMEM167B FLOT1 BCL6 STK33 SPC24 CKS2 LUC7L CCP110 AUP1 TG B3GAT3 ZNF641 XRCC1 C12orf75 DKK3 TPRKB CASP3 TENT4A SENP1 TBK1 SUCLG1 HLA-C TNS3 LGALS9 PHF5A PRRC2A RNASEH2B NINJ1 DTX4 YIF1B RRP1 SUCLG2 GRB10 DCAF4 SNX5 UTP4 N4BP2L1 SCRN2 FAM171A1 DERL3 GBP4 RDH5 CYLD ASB8 INVS B3GNT8 ZMIZ1 ZNF845 TOB1 NXPE3 UVSSA RPL28 PRSS36 CA2 GALT RNF169 POLDIP2 ATP5MC1 EXTL2 ZKSCAN2 MRPS33 PARK7 TENT4B BBS2 STX11 DHTKD1 CDCA7L ZNF415 SRRD LYPD2 DERL1 PIK3CG NXF1 MSL1 ZNF217 WDR11 UBXN11 CORO1B METTL26 WDR47 INKA2 PRSS23 GAPT ZNF124 RAD21 RNF43 SPON2 MRPS6 UBL3 FHIP1B SLC35F5 SH3PXD2B STOM POLR3H UPF3A OTULIN CASP8 PLPP7 CD160 ELAC1 EDEM2 LSMEM1 DOK4 EXT2 RPS6KB2 MXD3 SLC13A5 DHX58 ZNF571 PAN3 JAZF1 EZH2 CROT KHK MCC TANC2 PFKM KIAA0586 LY9 GYPC ABL2 RCAN1 ARLN NPM3 TNFSF10 TRPC4AP HMGN4 ZC3H8 THAP12 KLRC1 SEMA4B FZD2 KRT72 MADD FCF1 PNPT1 ORAI2 ZFYVE26 MSLN RUNDC3A EBLN2 EAF2 TCF19 HSPH1 OCIAD2 PPIA IKBIP MERTK RNF24 PEAK1 RPA3 ADAR PHLPP1 KLHL30 RPL9 TTC9 KAT8 RGPD8 SAE1 C4B TIGD3 CCDC17 UQCRC1 REX1BD LCA5L KIAA0930 DEGS1 LSM4 DHRS9 DOCK9 VPS9D1 BCKDHA IFT27 PRKCE EIF2B5 THNSL2 SART3 CD46 HYCC1 TIMM44 TRMO PHKG1 PTK6 GNPDA1 SELENOT KLKB1 HSF2 ARL2 SIRT1 MEX3C IRAK1BP1 RUSC2 PAK1 AASS CTIF MAT2B PPIE CYB5R3 BRD7 NDUFS2 SOCS2 BLOC1S2 DMKN LIN9 TRABD TOMM40L ARHGAP27 SUPV3L1 POPDC2 POGLUT1 MYBBP1A AKIP1 ANKDD1A CAV1 BEST4 FKRP CLMB MTNAP1 CCDC171 ZNF665 SCRIB DPY19L2 PNMA8B PPDPF COLGALT1 ANK3 CCDC167 ZFYVE27 MAP3K20 AKAP11 PISD GIMAP7 TSPAN16 EEPD1 LAMC1 ZNF25 OGFOD3 AP3M2 H2BC15 CCSAP ENTPD1 AHNAK LOC124900275 CSK RFX7 EIF2S2 FRS2 DMPK POMGNT1 SOX8 ERICH1 YME1L1 PDCD5 PTGFRN ATP2A2 RNF13 BFSP1 LRRFIP1 PMM1 LIG1 MYBPC3 ALPL ZBTB48 ZNF626 KHDRBS2 ZNF165 USF1 ODF2L HLA-A PLGRKT MTARC2 MED20 PRORP TMEM81 LIPT1 MTMR10 PRDX1 ALDH3A2 ZRANB3 KY SIGMAR1 PDE12 CBX1 VCAM1 TNFRSF13C PID1 KLF9 SCFD2 DPY19L4 RBBP8 HLA-DRB1 RIN1 SPSB1 MAPK8IP1 ZNF197 KRTCAP2 MEFV LGALS1 DCAF12 STAM KRT73 SMIM14 ALG1L2 MVK CNTNAP2 ILRUN STAM2 C4A MOB3C CATSPERG MT1X KCNE3 SPOCK2 TRABD2A FRAT2 TIMM10 SKIC2 EHMT2 MST1 ZNFX1 OGFR XRRA1 ANKMY2 CISD1 ZNF528 NIPSNAP1 TSPAN14 MTFMT LTO1 VDR CLEC16A CD84 MGST2 RTP4 POGK IL15RA CNKSR3 TRDMT1 WFS1 METTL25 POLR3K ATP13A2 SPINK8 CDH2 BATF3 AKAP12 PSMA2 BYSL TERF2 PRKD2 ESYT2 ISG20L2 NOC4L DPEP3 CMTR2 MFHAS1 KIFAP3 TOB2 RRP36 PPWD1 WDR24 TEX29 AXIN2 INPP5E STRADA PHAF1 CDH1 TMEM127 RPRM DIPK2A NOS3 RHOBTB1 OXLD1 NIF3L1 GALNT6 ELAC2 PIGM TXNRD2 RAVER2 MASTL GM2A ZNF28 UQCR10 OBSCN FCER2 FLACC1 FSTL4 IL1RN CYB5R1 DCLRE1A ARFGEF2 TCAIM WDFY2 PDZK1IP1 ARVCF APOL1 ALKBH4 EMC9 YTHDF2 NAALADL1 CAMTA1 IDH3B MSL2 SERINC1 RBMS2 RALGDS ZNF525 SMOX SASH1 LRRC14 MATCAP2 KYNU SPTLC1 JKAMP DAGLB WRAP73 GATM RAP1GDS1 RREB1 THOC6 XPO4 SNAI3 ZNF721 GID4 STAT5A ATP7B RFTN1 PLIN3 CLDN7 SHISA5 POLR1A CERKL CORO6 RASIP1 NCOR1 ASAH1 GPD2 HNF1A CDKAL1 COPS3 PPP1R16A CCDC88B ABHD6 FBXO27 MRE11 TMEM101 CSTF3 MAPK9 TRUB1 TMEM204 LYNX1 CAPN3 CAST ATF6 PIK3R3 PPP1CB SFTPD SPRYD4 DHDH IFNGR2 ARL3 ZNF143 IKBKB ABRACL PLAU APBB3 TAPT1 GPR141 FDPS CREM DAB1 ADAMTSL4 CKAP2 PABPC1L PLOD1 EFCAB8 MAP1LC3B PACS1 PWP1 CKM HYCC2 CPT1A TRIM8 THADA DSTYK PPP2R3C MAP3K7 UBASH3A NFIB PFKFB3 ELOF1 EP300 STK11 LCLAT1 IRF1 STMN3 CORO2B PEX39 BHLHE40 VCF1 ZNF184 FAM174A GFM1 SEPTIN2 C9orf152 GPR137B SP140L ZC2HC1A CNPPD1 CXCL5 DYNLT5 ZBTB7C RHOC RAPGEF2 PKIA SIRPB2 ZNF844 UCP3 ASTE1 BDH2 SAMD3 DLG1 GSK3B MOGS CNOT6 RPS6KA4 CASC3 ZNF500 SPPL2A AGO2 NR2F6 DEXI XXYLT1 LGALS9C SKAP1 ITPR3 AGAP6 PARS2 ACCS UBE2Q2 ATF3 PSEN2 RBM45 INPP5K OXA1L RPL36AL ZNF597 PRKRIP1 NSUN7 RNF185 ZDHHC6 KDM1B EXD2 PPA1 PRDX3 NDST2 PCYOX1 ZKSCAN1 TRAF3IP2 OTUD6B N4BP2 TRIM14 PFKL CUL9 NSFL1C CLDN20 AS3MT ANKLE2 FBXO40 MLYCD GUSB GLB1L STON1 PARD6G FLYWCH2 IFT88 FARS2 TDRD12 C1QTNF4 TPSAB1 CCR2 PIGH NUP210 MAU2 DDAH2 PAPLN SLC16A6 CYP2E1 TREML4 CENPV PALD1 SHPK SKIC8 GALNT14 UBE2L6 FPR2 CHI3L2 TMEM8B LOC124900217 KBTBD8 COL18A1 CENPW ZNF84 KLHL27 CDC25A SRPK1 C20orf96 RAB6A PCDH8 LBX2 BCAR1 HDHD2 FASTKD1 KDM6B HIP1 PHF20L1 GINS2 ZNF559 MZT2A FOXQ1 PDE5A TSPYL4 LONP1 HNMT GAN MAP4 TENT2 CHRNB2 SELPLG MRPS26 TMUB2 ASB2 CCND2 TSEN2 ZSCAN29 SHMT1 ARHGAP33 MIEN1 S1PR4 ZNF496 KRABD3 NOS1AP TBC1D4 PRKAB1 ATP5MJ WDSUB1 CTLA4 SNX27 PLA2G6 PTER SF3B1 SCGB3A1 PLEKHA2 BRD9 SURF6 C17orf75 CLNS1A PDXK PLD6 ZNF470 ZNF713 KCNK6 METTL25B TRAF2 PCCB KRIT1 EXOSC6 RPF2 CCDC74A PIGL KLHDC3 GCH1 TRIB2 FOLR3 NPC1 C4orf33 GRAP ASXL2 PDZD8 STYXL1 PABPC4 ZNF596 NAGPA PM20D2 SLAMF8 C1orf122 EFCAB5 SIDT1 LRMDA ZNHIT6 OTOF TOX2 CD226 VSIG2 PLEKHO2 DPYD COMTD1 ICAM3 USP24 ZNF484 GABBR1 MLLT1 AP3B2 PLEKHG5 POLR1D ZNF132 ABCC2 CARD8 NDRG1 STAP2 STMN1 MFAP3 DNAJA3 MYL9 IDUA PDLIM2 NLN IFT56 PLCL2 RNF130 FAAP20 SPRY2 WBP2 PPP3CA FHIT COQ8B UMPS GMPR2 DPYSL2 AIFM2 GIT1 FNBP4 VCP PGBD4 IL6 USP8 MRPL49 RASA4 SBF1 DACT3 PLLP CCT5 IPMK UGCG MIPEP H1-7 EIF4B BZW2 POU5F1 CSNK2B BIN2 PTK7 C10orf105 AGMO SLITRK5 INTS8 TMEM45B CRLS1 HBM PLVAP INO80B C19orf12 EML4 RAB3IL1 SRSF12 MVB12B TMEM9 FARP2 POC1B DYNC1LI1 CYP2D6 MTFR1 EPRS1 MYOM1 TMED9 DDO ZSWIM5 TSKS ACSBG1 ITGAX GPR65 IL27RA ANKRD6 ME3 LILRB4 SLC37A3 ZNF154 INSIG2 SGK1 TTPAL ZSCAN18 FBXO10 EIF4G3 VAT1 NSL1 NTSR1 PTDSS2 SIGLEC16 ABHD15 ACSS2 MRPL10 KREMEN1 POMT2 CTNNA1 PRR14 TSEN34 CPLANE2 MAPK3 ACOT7 CAPN12 HEATR3 DNAJC27 CUL7 ERLEC1 MFN2 ENTPD5 PLAAT2 ACAP1 SLC22A5 CPNE8 C16orf95 RDX LDAF1 RPS18 ARHGAP1 FSD1 ZSCAN26 CLCN6 RCBTB1 ZNF548 WASHC1 PROC OLIG2 DIPK1A TMEM229B CTSF CDK5R1 RETSAT PSMB8 PPP1R14A MFSD1 DEAF1 HSBP1L1 NTN5 AURKB AFG2B ADAM22 PHACTR4 SIGIRR POLR2E PIGT LRRC28 GPAT4 EPHB4 MRPL53 LPAR2 RASGRP4 BLOC1S3 UBQLNL STIM1 CD8A TMED5 TAX1BP3 CR2 G6PC3 CPSF3 NPL PLXNA2 CCM2 VOPP1 CHCHD7 NUDT1 FAM120A PCED1A TXN HMGCR PNRC1 PACRGL NUP133 TNS2 AKAP10 PRDM11 SNRNP27 NACAD CBX6 SAR1A KCNE1 B3GLCT CCDC50 EHMT1 BAIAP3 SESTD1 SLC30A7 NAXD MUS81 TMEM250 VASP YWHAG STK32C SECISBP2L ZNF34 RTCA TNIP2 ADAM15 GLT8D1 HAS1 RGS6 CD33 SH3BP5L PDZD7 GLB1 MRPS35 RUFY1 GTF3A AMPD3 POU5F1B UBP1 C8orf33 ESPN ANGEL2 LY96 CAAP1 EIF2B4 ST8SIA4 LSM2 SSX2IP ZFR2 ZMIZ2 FLVCR1 PKP4 FAM220A PRADC1 PSMG4 MAPK8 COQ7 GAL3ST4 ZC3H3 NKD1 POMC RGS12 AP1M2 ANAPC13 ANKRD26 MSTO1 FAM241A ERAL1 EDARADD PARP15 SBF2 TTLL1 DHRS4L2 EPG5 SLC66A2 PRKCA ZNF585B SCNN1D H2BC5 BRWD1 MARCHF5 TNFSF13 CIPC HEXD LAT2 ACADM BABAM1 HLA-DQB1 AVIL PRXL2A COX17 GCM1 TELO2 CDC42BPA SSH2 MLH1 BICRA PIAS2 EIF3CL ERCC3 ECH1 MCMBP KRT2 NUP107 TRAM1 CPSF1 SHD SLC35F3 SIPA1 ZNF584 RRM1 DENR SF3B3 ACSL5 NT5DC4 SLC23A3 DDX10 PNMA8A PPIP5K2 PGAM1 DDX31 ZNF26 SNAPC4 CDKL1 RABGGTA PILRB GRN CTSC SPATA7 SKA2 SS18L1 VWF CCNE1 ATP6V1A SUPT3H ZNF91 GSDMB PLAC9 PPM1L RHOQ SP1 MCM4 ABHD12 YIPF5 ACBD5 ZNF586 HOXA1 ARL11 EIF5A SF3B2 FAM89A MYL12A ELL LRATD2 NCAPG2 TIMM29 GPNMB BTBD19 DBI AKR1B1 CNRIP1 ROCK2 CFAP44 OVGP1 FOXK1 SNX18 SLC35E2B HSD17B12 GADD45B ANKRD36B CD93 SIGLEC11 NPTXR LACTB2 ATP13A1 KIAA0040 PEAK3 KSR1 ZNF320 ZNF639 ECHS1 TRAPPC14 ROGDI MACF1 TNFRSF10A CD209 SPDYE2 POLR1B YJU2 ITGAM CYB5R2 POFUT4 NFRKB BRCA1 SEH1L IL1R2 CACNA1I RASD1 C1QTNF6 SPEN PPP2CB MSH4 NQO2 BCAS1 CBX4 KEAP1 FBXO41 PDS5B EXOC4 GPR20 RLN1 NPIPB5 RCSD1 PIANP POLR2M PLA2G4B RMC1 DBN1 MGME1 LRR1 SLC49A3 TBC1D31 PAFAH1B1 ASB3 MED16 PCBD1 MDM2 C2orf92 TAF1B MPP7 PPP6R1 RDH11 LGALS2 CRY1 NFKBIL1 DZIP3 TLR2 CHD1L TEK PGM1 MAP3K21 ZNF224 FHL2 MCM9 POLG TXN2 HINT1 ENTR1 CAMKK1 MARCHF3 C15orf61 PDGFB DNAI2 MPO PNPO SGSM1 GIMAP2 JHY RWDD3 ARMH2 TUBB6 MCL1 PTGDR ITGB7 MTMR12 RFPL4A

Column: 12967_2025_7353_MOESM1_ESM.xlsx-TABLE_S9-Unnamed_1
Genes (394): DEFB104A CEMIP2 CCDC50 TSPAN7 SLURP1 MYL3 ROBO4 BACC1 CRYBB1 ITGAL PKD2 SCGN BPIFA2 CDON KLK7 TGFB2 HPGDS GYS1 TNFRSF4 CBS DPP4 TNFAIP8 S100G PCBD1 DCBLD2 TPP1 IL17D CLPS KLK11 CLEC4M LILRB1 DKK1 CDKN2D IDUA IL36G SUSD4 SBSN GAL AGT CD40LG CD59 CTSS CALCB ALPI EDDM3B LPA IGFBP1 LEPR RHOC CCN4 SPINK8 DUSP29 FGF2 CD1C IGSF3 FN1 WASF1 PROCR EBAG9 DSG3 KIFBP HAVCR1 PYY GFER DNMBP CLEC1B ANKMY2 ADGRD1 CFC1 MB SCP2 COL1A1 CELSR2 FOLR1 CNTN5 AOC1 AHSP APCS EGFLAM MEP1B TACSTD2 LAMP2 NOTCH1 PGLYRP2 PRDX6 GIP RRM2 GSTP1 MRPL58 CRISP2 SNCA CHAC2 CST3 RIDA HAGH IL2RG DPP10 CXCL9 LCN15 TRAF3 SMPD1 CD274 SCARB2 EPHA4 PSCA PAIP2B HSPB1 PALM3 CRACR2A CEACAM8 SIAE TMPRSS5 THBS4 NUBP1 KHK SORT1 NPPB IDS ERBB3 MUC13 FSHB NUMB CYTL1 GLB1 CGA PON3 SNX15 GLRX EIF2AK2 NAA80 EFEMP1 CACNB1 ATXN2L MEGF11 CTBS LONP1 EXTL1 CDC42BPB LBR PXDNL THPO WASL PHYKPL CACNB3 CSTB TSPAN8 IL4R ITGA2 TLR3 MLN CD38 F3 ESYT2 RBPMS WFIKKN2 TBC1D17 SERPING1 RIGI KAZN DENR MYBPC1 ACADM GAST PRSS2 SELENOP AIDA PALM2AKAP2 ASAH1 HDGF BMP4 LBP ENPP6 LRPAP1 CEP85 CRYBB2 EGF ANXA11 GLT8D2 CALCOCO2 LY9 CPA1 PNLIPRP1 TREML2 LDLR ATP6V1D AKAP12 CD84 IFNGR2 RNF5 COMT PHACTR2 LEFTY2 DCTPP1 IDI2 SEZ6 RAB27B SRPX SPINK5 MUC2 PSMG4 NECAP2 CNPY2 SHMT1 SPARCL1 HBEGF SIGLEC5 GP6 HIP1R PRKAB1 GAS2 USP8 PDCD5 MTDH ADAM9 GBP4 PHOSPHO1 RILPL2 CDSN AMBP RASSF2 ACY3 HLA-DRA CARHSP1 BTN2A1 KRT18 FLRT2 F10 CEACAM5 TRIM40 ENTR1 EIF4G3 SFTPD TIMM10 CD8A MOG NXPH3 RARRES1 CXCL3 PTPRK CA2 CERT1 ECE1 OMP WWP2 LGALS1 BTD CHLSN FGF19 ADAM22 FKBPL FKBP5 ACHE VGF SCARF1 L1CAM ST8SIA1 TINAGL1 VEGFA COL2A1 CA13 APOH AHSG PGLYRP4 VASN ENG DCC BST1 PLXNB3 AARSD1 LRP1 LGALS4 NEXN ACP6 CASP2 KLRF1 GOLGA3 FTCD ADGRE1 CSNK1D LZTFL1 TAX1BP1 PI3 LTB CNTN2 GIPC2 CD58 COL24A1 SMPDL3A CASP8 CHGA ASRGL1 FAM3D DNM1 FNTA ICA1 FKBP14 CD209 NCR1 ELN HYAL1 SPINK2 NFATC1 DPEP2 MAP2 COL6A3 SLITRK2 FAM13A RBM17 STX7 VSIG10L LSP1 PARK7 C2 ATRN VPS37A PON1 CLEC6A SERPINC1 GIMAP7 DAPK2 SNED1 CSNK2A1 EVI5 VWC2L PLA2G2A NAAA CD34 NFATC3 ECHDC3 GM2A TTN KLK15 CD33 BRSK2 PRCP CXCL5 ACAA1 CKAP4 CILP ICAM2 PLIN3 TMPRSS15 LGALS9 CD99L2 ENO2 CCN2 CHRDL1 SEMA4C TOP2B ADA NECTIN1 BPIFB2 PRELP MORF4L2 SRPK2 CD36 GRIK2 SPINT3 SIRPB1 HRG TFPI2 BPIFB1 MPIG6B ZNRD2 RELT CSDE1 CD74 HMCN2 GLYR1 CD244 EFCAB14 CRHBP PVR PDIA5 CD300LG MBL2 RGS8 NENF NFASC GALNT3 CETN3 AMOT TXN EFNA1 C5 THBS2 CNTN3 CNTNAP4 LY6D TXNL1 SAA4 PRSS53 EIF1AX UMOD
